Paper: PMC10974686
Source: Rummagene, which extracts columns of genes from supplementary tables. Genes are given as human symbols even where the study used another organism, and not in the table's order.

Column: JEV2-13-e12421.nxml-TABLE_1-Gene
Genes (8): GAPDH HMBS NOP10 OST4 SDHA SNRPG TOMM7 YWHAZ
